Paper: PMC9549657
Source: Rummagene, which extracts columns of genes from supplementary tables. Genes are given as human symbols even where the study used another organism, and not in the table's order.

Column: 13071_2022_5468_MOESM3_ESM.xls-Sheet3-KO_Name
Caption: The initial data obtained from the RNA sequencing were raw reads, with 64,**3**  Additional file3: Table S3. The list of genes that matched to the Babesia species
Genes (2476): AAAS, AASS, ABAT, ABCA1, ABCA2, ABCA3, ABCA6, ABCA7, ABCB1, ABCB10, ABCB6, ABCB7, ABCB8, ABCC1, ABCC10, ABCC3, ABCC5, ABCE1, ABCF1, ABCF2, ABCF3, ABCG1, ABHD12, ABHD2, ABHD4, ABHD6, ABL1, ABLIM1, ABO, ACAA2, ACAD11, ACAD8, ACADL, ACADSB, ACADVL, ACE, ACLY, ACOD1, ACOT13, ACOT7, ACOT9, ACP1, ACP2, ACP3, ACP5, ACTA2, ACTC1, ACY1, ADAM10, ADAM15, ADAM19, ADAM28, ADAM8, ADAM9, ADAMTS10, ADCY4, ADCY7, ADGRE1, ADGRE2, ADGRE3, ADGRF5, ADGRG1, ADGRG3, ADGRG6, ADGRL1, ADH4, ADORA3, ADPGK, ADPRH, AFAP1, AFF1, AFF4, AFMID, AGAP2, AGFG1, AGK, AGPAT5, AGXT, AHI1, AHR, AIF1, AIMP2, AKAP10, AKAP11, AKAP13, AKAP7, AKAP8, AKR7A2, AKT1, ALCAM, ALDH5A1, ALDH7A1, ALDH9A1, ALG1, ALG12, ALG13, ALG5, ALG6, ALG8, ALG9, ALKBH5, ALKBH6, ALKBH7, ALMS1, ALOX15, AMBRA1, AMPH, ANAPC11, ANAPC5, ANKIB1, ANKRD28, ANKRD44, ANKRD52, ANPEP, ANXA1, ANXA2, ANXA3, ANXA4, ANXA6, ANXA8, AOAH, AP1B1, AP1G1, AP1S3, AP2B1, AP2M1, AP2S1, AP3D1, AP4B1, AP4E1, AP4S1, AP5S1, APAF1, APC, APC2, APEH, APEX1, APLP2, APOA1, APOE, APOL1, APTX, AQP1, AQP4, AQP9, AQR, ARAP1, ARAP2, ARAP3, ARF3, ARF4, ARF5, ARF6, ARFGAP1, ARFRP1, ARHGAP10, ARHGAP35, ARHGEF1, ARHGEF10, ARHGEF11, ARID2, ARID4B, ARIH1, ARIH2, ARL1, ARL3, ARL4A, ARL5A, ARL5B, ARNT, ARPC2, ARPC3, ARPC4, ARPC5, ARSB, AS3MT, ASAH1, ASB1, ASB3, ASB6, ASB8, ASCC1, ASCC2, ASCC3, ASH1L, ATF1, ATF6, ATG12, ATG13, ATG16L1, ATG3, ATG5, ATN1, ATP13A1, ATP13A2, ATP1B1, ATP2A1, ATP2A2, ATR, ATRIP, ATRX, AUH, AURKAIP1, AURKB, AXIN1, AZI2, B2M, B3GLCT, B3GNT4, B3GNT8, B4GALT3, B4GALT7, B9D1, B9D2, BAIAP3, BATF, BAX, BBS2, BBS4, BBS9, BCAS2, BCKDK, BCL2, BCL3, BCL6, BCLAF1, BET1, BFAR, BICD1, BID, BLOC1S2, BLVRB, BMPR2, BMS1, BNIP2, BNIP3, BNIP3L, BORA, BPGM, BPHL, BRAF, BRAP, BRCA1, BRCC3, BRD2, BRD3, BRD4, BRD8, BRF2, BRMS1, BRPF1, BRPF3, BSCL2, BST1, BST2, BTBD10, BTBD7, BTBD9, BTK, BTN1A1, BUB1, BUB3, BUD23, C1GALT1, C1QA, C1QB, C1QBP, C1QC, C2, C3, C4A, C5AR1, C5AR2, CA2, CA4, CABIN1, CACNB4, CAD, CALD1, CALR, CAMK1, CAMK2B, CAMK4, CAMKK2, CAND1, CANX, CAPN1, CAPN10, CAPN15, CAPN2, CAPN3, CAPN5, CAPN7, CAPZB, CARD11, CARD6, CARD9, CASK, CASP10, CASP12, CASP2, CASP3, CASP4, CASP6, CASP7, CASP9, CAST, CBL, CBX6, CBX7, CCDC102A, CCDC15, CCDC61, CCDC77, CCHCR1, CCL27, CCL3, CCL4, CCL5, CCL7, CCL8, CCNA2, CCNB1, CCND3, CCNE1, CCNG1, CCNG2, CCNH, CCNT1, CCR1, CCR7, CCRL2, CCT4, CCT5, CCT6A, CCT7, CCT8, CD160, CD163, CD19, CD2, CD200, CD209, CD244, CD247, CD38, CD3D, CD3E, CD3G, CD4, CD47, CD5, CD59, CD6, CD68, CD69, CD7, CD83, CD84, CD86, CD8A, CD8B, CD96, CDAN1, CDC20, CDC25B, CDC37, CDC42, CDC6, CDCA5, CDCA8, CDH17, CDH23, CDH24, CDIPT, CDK10, CDK13, CDK2, CDK20, CDK3, CDK4, CDK5, CDK5RAP2, CDK6, CDK7, CDKAL1, CDT1, CEBPA, CEBPD, CEBPE, CEBPG, CELA1, CELSR1, CENPA, CENPC, CENPF, CENPH, CENPT, CEP104, CEP120, CEP164, CEP170, CEP192, CEP350, CEP44, CEP55, CEP57, CEP63, CEP70, CEP78, CEP83, CEP85, CEP95, CEPT1, CERT1, CETN2, CFD, CFL1, CGN, CHD1, CHD6, CHD7, CHD9, CHEK2, CHERP, CHFR, CHMP2A, CHMP2B, CHMP7, CHPF2, CHRNA10, CHST10, CHST11, CHST15, CHSY1, CHTF8, CIB1, CIITA, CIRBP, CISH, CKS1B, CLASRP, CLCA4, CLCN7, CLEC12A, CLEC16A, CLEC1A, CLEC1B, CLEC2B, CLEC2D, CLEC4A, CLEC4E, CLEC5A, CLEC7A, CLEC9A, CLIC1, CLIC4, CLK1, CLN8, CLU, CLYBL, CMA1, CMC2, CMPK2, CNBP, CNOT10, CNP, CNST, CNTRL, CNTROB, COA1, COA6, COASY, COPA, COPE, COPG1, COQ2, COQ3, COQ4, COQ5, COQ6, COQ7, CORO1A, CORO7, COX10, COX11, COX14, COX15, COX16, COX20, COX5B, COX6A1, COX6B1, COX6C, COX7A1, COX7C, COX8A, CP, CPA1, CPAP, CPB1, CPD, CPT1B, CPT2, CREB1, CREB3, CREM, CROT, CRTAM, CRTAP, CSK, CSNK1D, CSNK1E, CSNK2B, CSPP1, CST3, CST7, CSTF1, CTDSPL2, CTNNB1, CTNNBL1, CTNND1, CTNS, CTR9, CTRB1, CTRC, CTRL, CTSA, CTSB, CTSC, CTSF, CTSG, CTSK, CTSL, CTSS, CTSW, CTSZ, CUL2, CUL5, CUL7, CWC15, CWC22, CWC27, CX3CR1, CXCL16, CXCR4, CYB561, CYB561A3, CYB561D2, CYBRD1, CYCS, CYP46A1, CYP51A1, DAPK1, DAXX, DBP, DBR1, DCAF11, DCAF12, DCAF13, DCAF15, DCAF4, DCAF8, DCK, DCP1A, DCTN4, DCTN6, DCTPP1, DCUN1D3, DCXR, DDA1, DDHD2, DDI1, DDX1, DDX17, DDX50, DDX59, DECR1, DECR2, DEGS1, DES, DET1, DGAT1, DGAT2, DGUOK, DHCR24, DHRS1, DHRS13, DHRS7, DHRS7B, DHRS9, DHRSX, DHX16, DHX29, DHX30, DHX32, DHX33, DHX9, DIAPH1, DIAPH2, DIS3L, DIS3L2, DLG1, DNAI7, DNAJA3, DNAJA4, DNAJB12, DNAJB13, DNAJB14, DNAJB4, DNAJC1, DNAJC10, DNAJC11, DNAJC13, DNAJC14, DNAJC15, DNAJC16, DNAJC17, DNAJC18, DNAJC19, DNAJC2, DNAJC21, DNAJC25, DNAJC3, DNAJC5, DNAJC6, DNAJC7, DNAL4, DNASE2, DNM1, DNM1L, DNMBP, DNMT3A, DNMT3B, DNPEP, DNTTIP1, DOCK1, DOCK2, DOCK4, DOCK5, DOHH, DOK1, DPAGT1, DPH5, DPH6, DPM1, DPP4, DPP8, DPP9, DPYD, DSE, DSTN, DUS1L, DUS3L, DUS4L, DVL1, DYRK1A, DZIP3, E2F1, E2F2, E2F3, E2F6, ECE1, ECHDC1, ECI1, ECI2, ECPAS, ECSIT, EDC3, EDC4, EDEM1, EDEM3, EDF1, EEA1, EED, EEF1A1, EEF1B2, EEF1D, EEF1G, EEF2, EEF2K, EFTUD2, EGF, EGR2, EHD3, EHD4, EI24, EIF1AD, EIF2A, EIF2AK3, EIF2AK4, EIF2B2, EIF2B3, EIF2B4, EIF2B5, EIF2D, EIF2S2, EIF2S3, EIF3A, EIF3B, EIF3C, EIF3D, EIF3H, EIF3I, EIF3J, EIF3K, EIF4B, EIF4E, EIF4EBP1, EIF4EBP2, EIF4ENIF1, EIF4G1, EIF5, EIF5A, EIF5B, EIF6, ELK1, ELK3, ELL, ELMO3, ELOB, ELOC, ELOVL5, ELP2, ELP4, EMD, EML3, EML4, ENDOD1, ENPEP, ENPP2, ENPP4, ENPP5, ENTPD7, EOGT, EP400, EPCAM, EPHB6, EPHX1, EPOR, EPRS1, EPS15, EPS8, ERAP1, ERAP2, ERCC1, EREG, ERG, ERN1, ERO1A, ERO1B, ERP29, ESAM, ESS2, ETFDH, ETHE1, ETV3, EVI2B, EXO1, EXT2, EXTL3, EZH1, EZR, F12, F13A1, F5, FAAP100, FAAP24, FABP3, FABP6, FADD, FADS2, FADS3, FAM234A, FAM32A, FANCE, FANCG, FASN, FASTK, FBH1, FBXL12, FBXL15, FBXL17, FBXL18, FBXL19, FBXL4, FBXL6, FBXO11, FBXO22, FBXO28, FBXO3, FBXO30, FBXO33, FBXO4, FBXO6, FBXO7, FBXO9, FBXW8, FCER1G, FCSK, FDPS, FEM1B, FGB, FGD2, FGD3, FGD4, FGG, FKBP11, FKBP1A, FKBP2, FKBP8, FLAD1, FLI1, FLNA, FLT3LG, FN1, FN3K, FNTA, FNTB, FOLR1, FOSB, FOSL2, FOXO1, FOXO3, FOXO4, FRA10AC1, FRG1, FRS2, FTH1, FTL, FTO, FUBP1, FUCA1, FUNDC1, FUT8, FXYD6, FYN, G3BP1, G6PC1, GAA, GAB1, GABPA, GABPB1, GADD45A, GAK, GALC, GANAB, GANC, GART, GAS7, GATA1, GATA3, GATM, GBA2, GBF1, GBGT1, GCLC, GCLM, GCNT2, GDE1, GEMIN5, GFI1, GGCT, GGCX, GGH, GGPS1, GGTA1, GIT1, GIT2, GJA9, GK5, GLA, GLE1, GLYCTK, GMNN, GNA12, GNA13, GNA15, GNAQ, GNAS, GNB1, GNB2, GNB4, GNB5, GNG11, GNG2, GNG5, GNG7, GNPAT, GNPTAB, GOLGA1, GOT1, GP1BA, GP1BB, GP6, GPAA1, GPATCH2, GPCPD1, GPD1, GPKOW, GPR132, GPR146, GPR35, GPR84, GPS2, GPSM2, GPX4, GRB2, GSK3A, GSK3B, GSN, GSTK1, GTF3A, GTF3C1, GTF3C2, GTF3C6, GUCY2C, GYPC, GYS1, GZMA, GZMB, GZMK, H2BC21, H6PD, HAAO, HABP4, HACE1, HACL1, HACL2, HADHA, HAUS1, HAUS3, HAUS4, HAUS5, HAUS6, HAUS8, HAX1, HBB, HBE1, HBM, HBQ1, HBZ, HCK, HDAC10, HDAC3, HDAC6, HDAC7, HDAC8, HDGF, HECTD1, HECTD3, HECTD4, HECW2, HELB, HELQ, HERC1, HERC2, HERC3, HERC4, HES1, HGF, HGSNAT, HHEX, HIBCH, HIF1AN, HIP1, HM13, HMGA1, HMGB1, HMGB2, HMGB4, HMGCR, HMGN1, HMGXB4, HNMT, HNRNPA2B1, HNRNPC, HNRNPK, HNRNPL, HNRNPM, HNRNPR, HNRNPU, HOMER1, HOOK3, HP, HPGD, HPSE, HPX, HRAS, HS2ST1, HS6ST1, HSD11B2, HSD17B1, HSD17B4, HSD17B8, HSD3B7, HSF1, HSPA13, HSPB1, HSPG2, HTATIP2, HTATSF1, HTT, HUS1, HYOU1, ICAM1, ICAM2, ICAM3, ID1, ID2, IDO1, IDS, IDUA, IFNAR1, IFNAR2, IFNG, IFNGR2, IFT20, IFT25, IGF1R, IGF2BP2, IGF2BP3, IGH, IGHMBP2, IHH, IL10RA, IL10RB, IL12B, IL12RB1, IL12RB2, IL15, IL15RA, IL17RA, IL1B, IL1R1, IL1RAP, IL21R, IL22RA2, IL27RA, IL2RB, IL2RG, IL3RA, IL4R, IL6R, IL7R, ILF2, ILF3, ILK, ILKAP, IMP3, IMP4, INCENP, ING1, ING3, ING4, ING5, INO80D, INO80E, INPP1, INPP4A, INSR, INTS1, INTS12, INTS2, INTS3, INTS6L, INTS9, IPO8, IPPK, IQGAP1, IRAK1, IRAK2, IRAK3, IRAK4, IRF1, IRF2, IRF3, IRF4, IRF5, IRF7, IRF8, IRS2, ISG15, IST1, ISY1, ITFG1, ITGA1, ITGA4, ITGA6, ITGA8, ITGAD, ITGAE, ITGAM, ITGAX, ITGB1, ITGB2, ITGB3, ITGB7, ITK, ITM2A, ITPA, ITPK1, ITPR1, ITPR2, ITPR3, IVNS1ABP, JAK1, JAK2, JAK3, JAZF1, JMJD1C, JMJD6, JUN, JUNB, JUND, JUP, KANSL1, KANSL2, KATNA1, KATNB1, KCNA3, KCNAB2, KCNE3, KCNJ15, KCNMB4, KCNN4, KCNQ1, KCNQ2, KEL, KHDRBS1, KIF15, KIF22, KIFC1, KIN, KIZ, KLC1, KLF1, KLF2, KLF3, KLF4, KLF5, KLHL15, KLHL17, KLHL18, KLHL28, KLHL36, KLHL6, KLHL7, KLHL8, KLKB1, KLRG1, KLRK1, KMO, KMT2A, KMT2C, KMT5A, KPNA1, KPNA2, KPNB1, KRI1, KRIT1, KRR1, KRT1, KSR1, KTN1, LACTB, LAG3, LAMB2, LAMB3, LAMC1, LAMTOR5, LARP1, LARP4, LARP7, LAT, LBR, LCAT, LCK, LCMT1, LCP2, LDB1, LDLR, LEF1, LEMD3, LEO1, LGALS3, LGALS3BP, LGALS8, LGALS9, LGMN, LIG1, LIG3, LIMK1, LIMK2, LIPA, LITAF, LIX1L, LLGL1, LMBRD1, LMNA, LMNB1, LMO2, LNPEP, LOXL1, LPGAT1, LPL, LRPPRC, LRRK1, LRRK2, LRSAM1, LSG1, LSM1, LSM2, LSM4, LSM7, LSP1, LTA4H, LTBP1, LTF, LTV1, LUC7L2, LY75, LY9, LYL1, LYN, LYPLA1, M6PR, MAD2L2, MAGOH, MAK16, MALT1, MAN2B2, MANEA, MAP4, MAP7D1, MAP7D3, MAP9, MAPK15, MAPK7, MAPK8, MAPKAPK2, MAPKAPK3, MARCKS, MARCO, MARK1, MATK, MATR3, MAU2, MAX, MBD1, MBD2, MBD3, MBD4, MBNL1, MBOAT7, MBP, MBTPS1, MCL1, MCM10, MCM2, MCM3, MCM6, MCM8, MCM9, MCOLN1, MCPH1, MDH1, MDH2, MDK, MDM2, MDP1, MEAF6, MECP2, MED1, MED12, MED13, MED15, MED16, MED19, MED20, MED22, MED23, MED24, MED25, MED26, MED27, MED29, MED6, MEF2A, MEF2B, MEF2C, MEF2D, MEFV, MEP1A, METTL6, MFAP1, MGAM, MGAT1, MGAT5, MGLL, MGP, MGRN1, MIA, MIB1, MINK1, MINPP1, MIOX, MIPEP, MITF, MKI67, MKKS, MLF1, MLH1, MLST8, MLX, MLYCD, MMD, MMP1, MMP14, MMP25, MMP28, MMP8, MMP9, MMUT, MNAT1, MOV10, MPDU1, MPO, MRE11, MRGBP, MRPL37, MRPL38, MRPL39, MRPL40, MRPL44, MRPL46, MRPL48, MRPL51, MRPL52, MRPL53, MRPL55, MRPL58, MRPS23, MRPS24, MRPS25, MRPS27, MRPS28, MRPS30, MRPS31, MRTO4, MSH2, MSH3, MSH5, MSH6, MSL1, MSL2, MSL3, MSN, MSR1, MT-CO1, MT-CO2, MT-CO3, MT-ND1, MT-ND2, MT-ND3, MT-ND4, MT-ND5, MT-ND6, MTHFD1, MTHFD1L, MTHFD2, MTHFS, MTM1, MTMR14, MTMR9, MTOR, MTRR, MTX1, MUC13, MUC2, MUS81, MUTYH, MVP, MX1, MYC, MYD88, MYL11, MYL3, MYL4, MYL5, MYL6, MYL9, MYO5A, MYSM1, N4BP2, NACC2, NAE1, NAF1, NAGA, NAGLU, NAGPA, NAMPT, NASP, NAV1, NAXD, NBR1, NCAM1, NCAPD3, NCAPH2, NCK1, NCSTN, NDEL1, NDRG1, NDST2, NDUFA10, NDUFA12, NDUFA13, NDUFA3, NDUFA5, NDUFA6, NDUFAF2, NDUFAF3, NDUFAF5, NDUFAF6, NDUFB1, NDUFB10, NDUFB11, NDUFB4, NDUFB7, NDUFB8, NDUFB9, NDUFC1, NDUFC2, NDUFS1, NDUFS2, NDUFS5, NDUFS6, NDUFS8, NDUFV1, NDUFV2, NDUFV3, NECTIN2, NEDD1, NEDD4L, NEDD8, NEIL1, NEU1, NEURL4, NF1, NFAT5, NFE2, NFIC, NFKB1, NFKB2, NFKBIA, NFKBIB, NFKBID, NFKBIE, NFKBIL1, NFKBIZ, NFX1, NFYA, NFYB, NFYC, NICN1, NID1, NIN, NIP7, NIT2, NKTR, NLK, NLRX1, NMD3, NNT, NOB1, NOCT, NOM1, NOP2, NOP56, NOP58, NOP9, NOSIP, NPC1, NPEPL1, NPEPPS, NPHP3, NPM1, NPM3, NRAS, NRBP1, NRDC, NRF1, NRG1, NRP1, NRP2, NSA2, NSD1, NSF, NTAN1, NTPCR, NTS, NUDT2, NUDT5, NUDT9, NUMA1, NUMBL, NUP133, NUP153, NUP188, NUP37, NUP43, NUP85, NUP88, NUS1, OASL, OAZ1, OAZ2, OAZ3, ODF2, OFD1, OGT, OLR1, OPA1, OPN3, ORAI1, ORAI2, ORC1, ORC2, ORC4, ORC5, OS9, OSM, OTUD1, OTUD3, OTUD4, OTULIN, OVGP1, OXCT1, P2RX1, P2RX5, P2RX7, P2RY8, PAF1, PAGR1, PAICS, PAK1, PALM2AKAP2, PAN2, PAN3, PAOX, PARG, PARK7, PARN, PARP16, PARP9, PAXBP1, PBX1, PBX2, PCF11, PCGF3, PCGF5, PCIF1, PCM1, PCNA, PCNT, PCSK7, PCYT1A, PCYT2, PDCD4, PDE12, PDE3B, PDE4A, PDE4DIP, PDE6D, PDE7A, PDHX, PDIA2, PDK1, PDPK1, PDPR, PDSS1, PDSS2, PEMT, PEPD, PER1, PEX1, PEX10, PEX13, PEX14, PEX16, PEX19, PEX26, PFDN2, PFDN4, PFKFB2, PFKFB3, PFKFB4, PGAM5, PGC, PGM2, PGM2L1, PHACTR4, PHB1, PHF20, PHF5A, PHKG1, PHLPP1, PHOSPHO1, PHOSPHO2, PHPT1, PHRF1, PHYH, PIAS1, PIAS3, PIAS4, PIGB, PIGF, PIGK, PIGL, PIGM, PIGN, PIGO, PIGR, PIGT, PIGV, PIGX, PIGY, PIK3C2A, PIKFYVE, PILRA, PIM1, PIM2, PIM3, PIN1, PIN4, PINK1, PITX2, PJA2, PKD1, PKD1L1, PKD2, PKDCC, PKN1, PLA1A, PLAGL1, PLAGL2, PLAT, PLAUR, PLCG1, PLCG2, PLCL2, PLEC, PLEKHA8, PLK2, PLOD1, PLVAP, PMF1, PMS2, PMVK, PNISR, PNKP, PNN, PNPLA4, PNPLA8, POC5, PODXL2, POFUT4, POLA1, POLA2, POLD1, POLD2, POLD4, POLDIP2, POLE, POLE2, POLG, POLH, POLI, POLK, POLL, POLM, POLR1F, POMK, PON1, POP5, POR, POT1, PPIA, PPIE, PPIF, PPIG, PPIL1, PPIL4, PPIL6, PPME1, PPP1R10, PPP1R11, PPP1R18, PPP1R9B, PPP2R3A, PPP4C, PPP4R1, PPP4R2, PPP5C, PPP6C, PPWD1, PRAG1, PRCC, PRCP, PRDM4, PRDX1, PRDX5, PRDX6, PREX1, PRF1, PRKCD, PRKCE, PRKCH, PRKCQ, PRKCSH, PRKD1, PRKDC, PRKG1, PRKX, PRMT1, PRMT2, PRMT3, PRMT7, PROCR, PRODH, PROM1, PRP4K, PRPF31, PRPF38A, PRPF38B, PSD, PSENEN, PSMA1, PSMA3, PSMA4, PSMA6, PSMB1, PSMB2, PSMB3, PSMB4, PSMB5, PSMB6, PSMB7, PSMD10, PSMD9, PSME2, PSME3, PSME4, PSMF1, PSTPIP1, PTAFR, PTAR1, PTCD1, PTCD2, PTCD3, PTDSS1, PTDSS2, PTEN, PTGER2, PTGER4, PTGES, PTGES3, PTGFRN, PTMA, PTP4A2, PTPN11, PTPN23, PTPRA, PTPRE, PTPRN, PTTG1, PUDP, PUF60, PUM3, PUS10, PWP1, PXK, PXN, QDPR, QKI, QPCT, RAB10, RAB11A, RAB11B, RAB12, RAB13, RAB14, RAB15, RAB18, RAB19, RAB1A, RAB20, RAB21, RAB23, RAB24, RAB27A, RAB2A, RAB2B, RAB32, RAB33B, RAB37, RAB39A, RAB43, RAB4B, RAB5A, RAB5B, RAB5C, RAB6A, RAB7A, RAB7B, RAB8B, RABEP1, RABGGTA, RABGGTB, RABL3, RAC1, RACK1, RAD50, RAD51, RAD52, RAD54L2, RAD9A, RAF1, RALA, RALBP1, RALGDS, RAMAC, RAN, RANBP3, RANGAP1, RAP1A, RAP1B, RAP1GAP2, RAP2B, RAP2C, RAPGEF5, RASA3, RASAL1, RASAL2, RASGRP1, RASGRP2, RASGRP4, RASSF1, RASSF3, RB1, RB1CC1, RBBP6, RBBP7, RBL1, RBM14, RBM27, RBM3, RBM4, RBP4, RBSN, RCAN3, RCC1, RCL1, RDH11, RDH13, RDH14, RDH5, RDX, RECQL, RECQL4, RECQL5, REL, RELA, RELB, REM2, RENBP, RERE, REST, RETN, RETSAT, REV1, RFC1, RFT1, RFX5, RFXANK, RGL2, RGS14, RGS2, RGS3, RHBDD1, RHOC, RHOG, RICTOR, RIF1, RILP, RIOK1, RIOK2, RIPK2, RIPK3, RIPK4, RIT1, RMI2, RNASEH2A, RNASEH2B, RNASEH2C, RND1, RNF11, RNF111, RNF114, RNF121, RNF125, RNF135, RNF138, RNF144A, RNF146, RNF166, RNF167, RNF170, RNF187, RNF19A, RNF19B, RNF20, RNF216, RNF5, RNF8, RNGTT, RNH1, RNPC3, RNPEP, RNPEPL1, RNPS1, ROCK1, ROCK2, RPF1, RPF2, RPGR, RPH3AL, RPP14, RPP40, RRBP1, RRM1, RRM2, RRP1, RRP8, RSAD2, RSF1, RSKR, RTEL1, RTF1, RUBCN, RYBP, RYK, S100A10, SACS, SAP130, SAP18, SAP25, SAP30, SAXO6, SCARB1, SCLY, SCMH1, SCML1, SCML4, SCN1B, SCN2A, SCNN1A, SCPEP1, SCRIB, SCYL1, SCYL2, SCYL3, SDC4, SDCBP, SDR16C5, SEC24B, SEC61A1, SEC62, SELL, SELP, SELPLG, SEMA3F, SENP1, SENP5, SENP6, SENP7, SEPSECS, SERBP1, SERGEF, SERPINE2, SETD3, SETD6, SETD7, SETDB1, SETDB2, SF1, SF3B6, SFI1, SGCB, SGF29, SGK1, SGPP2, SGTA, SH2D1B, SH3BP2, SHC2, SHPK, SHPRH, SHQ1, SIAE, SIAH1, SIGIRR, SIGLEC10, SIK1, SIK2, SIK3, SIKE1, SIN3A, SIPA1, SKIL, SLAMF6, SLAMF7, SLAMF8, SLBP, SLC16A1, SLC16A13, SLC16A3, SLC16A5, SLC16A6, SLC16A7, SLC17A5, SLC17A9, SLC1A5, SLC22A23, SLC25A26, SLC25A38, SLC25A44, SLC26A6, SLC35A2, SLC35A5, SLC35B1, SLC35E1, SLC35E2B, SLC35E4, SLC35F5, SLC35H1, SLC37A3, SLC37A4, SLC38A10, SLC38A9, SLC43A2, SLC43A3, SLC46A2, SLC4A7, SLC4A8, SLC6A19, SLC7A11, SLC7A7, SLK, SLU7, SMAD4, SMAD5, SMARCAD1, SMC1A, SMC4, SMG1, SMG9, SMOC1, SMPD2, SMPD4, SMU1, SMUG1, SNAP23, SNAP29, SNAP47, SNAPC2, SNAPC3, SNAPC4, SNAPC5, SND1, SNIP1, SNRK, SNRNP25, SNRNP27, SNRNP48, SNRNP70, SNRPA1, SNRPB2, SNX13, SNX14, SNX15, SNX16, SNX17, SNX19, SNX20, SNX29, SNX4, SOD1, SOD2, SP100, SP4, SPART, SPAST, SPATA2, SPCS1, SPG11, SPG21, SPG7, SPHK1, SPI1, SPICE1, SPINT1, SPOCK1, SPOP, SPPL2B, SPPL3, SPR, SPTA1, SPTB, SRC, SRCAP, SREK1, SRP14, SRP19, SRP68, SRPK1, SRPK2, SRPRA, SRR, SRSF10, SRSF11, SRSF2, SRSF7, SRXN1, SSR1, SSR2, SSR4, SSRP1, SSU72, ST13, ST3GAL2, ST3GAL3, ST3GAL4, ST3GAL5, ST8SIA4, STAM, STAMBPL1, STAT2, STAT3, STAT4, STAT5A, STAT5B, STAT6, STAU1, STIM1, STIM2, STIP1, STK16, STK36, STMN1, STOM, STRADB, STX11, STX16, STX18, STX5, STX6, STX7, STX8, STXBP5, SUGP1, SUZ12, SVIL, SYCP2, SYF2, SYK, SYMPK, SYNE1, TACC1, TACC2, TADA2B, TAF1, TAF11, TAF13, TAF1B, TAF2, TAF3, TAF4, TAF5, TAF6, TAF7, TANK, TAPBP, TARBP2, TBC1D5, TBCA, TBCCD1, TBCK, TBK1, TBX21, TBXA2R, TCF7, TCF7L2, TCHP, TCN2, TCOF1, TDP2, TDRD3, TECPR1, TEP1, TESK1, TESK2, TF, TFB2M, TFCP2, TFDP1, TFDP2, TFE3, TFEB, TFEC, TFIP11, TFPI, TGFA, TGFBR2, TGM2, TGM7, TGS1, THBS1, THOC1, THOC2, THOC3, THOC5, THOC6, THOC7, THOP1, THRAP3, THTPA, TIAM1, TIGAR, TIMELESS, TIMM10, TIMM13, TIMM17A, TIMM21, TIMM22, TIMM23, TIMM44, TIMM50, TIMP3, TIRAP, TLR1, TLR2, TLR4, TLR6, TM9SF1, TM9SF3, TMA16, TMEM126A, TMEM70, TMEM86B, TMOD1, TMSB4X, TMX3, TNF, TNFRSF25, TNIK, TNKS, TNNC1, TNNT2, TNPO2, TNS1, TOB1, TOE1, TOLLIP, TOMM20, TOMM34, TOMM40, TONSL, TOP1, TOP2A, TOP3A, TOPBP1, TOPORS, TP53I3, TP73, TPCN1, TPCN2, TPM1, TPM2, TPM3, TPM4, TPP2, TPX2, TRADD, TRAF1, TRAF2, TRAF3, TRAF4, TRAF5, TRAK1, TRAM1, TREM1, TREML1, TREML2, TREX1, TREX2, TRIM10, TRIM11, TRIM14, TRIM26, TRIM35, TRIM4, TRIM41, TRIM44, TRIM45, TRIM56, TRIM58, TRIM65, TRIM69, TRIM8, TRIO, TRIP12, TRIP6, TRMT2A, TRPC4AP, TRRAP, TSC1, TSC2, TSEN15, TSEN34, TSEN54, TSHB, TSLIG3B, TSPAN1, TSPAN2, TSPAN3, TSPAN32, TSPAN33, TSPAN4, TSPAN8, TSPAN9, TSPO, TSR1, TSR2, TSR3, TTBK2, TTC19, TTC3, TTF2, TTLL12, TTLL4, TUBB, TUBE1, TUBG1, TWNK, TXNDC12, TYK2, TYW1, TYW5, U2AF1, U2AF2, U2SURP, UAP1, UBB, UBC, UBE2O, UBE2Q1, UBE2V1, UBE2Z, UBE3B, UBE3C, UBE4A, UBLCP1, UBR1, UBR2, UBR3, UBTF, UCHL1, UFC1, UFD1, UFM1, UGCG, UMPS, UPB1, UQCC2, URB1, URB2, URI1, URM1, USE1, USP1, USP19, USP3, USP30, USP31, USP34, USP40, USP47, USP48, UST, UTP11, UTP15, UTP18, UTP20, UTP23, VAMP1, VAMP2, VAMP4, VAMP8, VAPA, VASP, VAV1, VCL, VDAC1, VDAC2, VEGFA, VHL, VIL1, VIM, VPS13B, VPS13D, VPS26A, VPS28, VPS29, VPS35, VPS45, VPS4A, VPS54, VTI1B, VWF, WAS, WASHC1, WBP1, WDR81, WDR83, WDTC1, WFS1, WHR1, WNT3, WSB1, WSB2, XDH, XPC, XPNPEP2, XPO5, XPOT, XRCC1, XRCC4, XYLT2, YAF2, YBX2, YJU2B, YKT6, YLPM1, YWHAE, ZAP70, ZBTB1, ZBTB11, ZBTB4, ZBTB40, ZBTB41, ZBTB7A, ZC3H18, ZCCHC8, ZCRB1, ZFAND4, ZFYVE1, ZFYVE26, ZFYVE27, ZMAT5, ZMPSTE24, ZNF274, ZNF326, ZW10, ZWILCH, ZYX
